Paper: PMC10603094
Source: Rummagene, which extracts columns of genes from supplementary tables. Genes are given as human symbols even where the study used another organism, and not in the table's order.

Column: 41467_2023_42339_MOESM12_ESM.xlsx-Suppl_Figure_8_chad-Unnamed_19
Caption: Source Data
Genes (194): COL21A1 CTSF TIMP2 SLIT1 PAPLN MUC5B TGFBI P4HA1 CTSK PLXNB2 COL11A2 COL14A1 FBLN1 INTS14 COL6A2 PLG LGALS3 BGN REG1A PLOD1 EFEMP2 VTN LGALS2 THBS4 ANXA11 FBN2 AMBP LAMC1 LUM ANXA3 VWA1 S100A11 CST3 TINAGL1 COL5A2 CTSB ITIH2 COL11A1 ADAM28 SPON1 TGFB1 FREM2 EMILIN2 CTSH FBLN2 COL12A1 TNN LAMB2 ANXA2 CTSD FGL2 PXDN SERPINE2 F13A1 COL6A3 LAMC2 EMILIN3 MMP9 ANXA4 KCP FRAS1 ITIH3 TNC ST14 PRELP HSPG2 MFAP1 CTSA VWA2 FMOD PODN COL9A1 LAMA5 LAMA4 S100A1 MMP2 HTRA1 F2 COL4A2 MATN4 TGM2 COL5A1 HMCN1 ANGPTL7 COL6A1 F10 COL19A1 FREM1 NGLY1 ANXA6 IGSF10 COL6A6 AGT FGB AGRN LMAN1 SERPINH1 EFEMP1 SERPINE1 ASPN COL1A1 LAMA2 CTSC FCGBP FREM3 GPC1 COL4A6 SRPX LAMA1 CRTAP COL1A2 SERPINC1 CRLF3 ECM2 HAPLN1 NID1 EMILIN1 COL9A2 COL9A3 COL7A1 LGALS1 LOXL3 S100B THBS2 EPYC CSPG4 NTN1 SERPIND1 SPARC OGN FN1 SERPINB1 P4HA2 COL8A1 IL16 SLIT3 COMP LAMB1 THBS3 COL16A1 FSTL1 OPTC ABI3BP LOXL2 EGFL6 ANXA13 LTBP1 HCFC1 MASP2 SERPINF2 POSTN EGLN1 OLFML3 NID2 PLXNA1 FGG SERPINF1 HMCN2 DCN ADAM10 FGL1 GPC4 HAPLN3 TGFB2 ANXA5 FAM20B LAMB4 KNG1 PLXNC1 COL28A1 ANXA1 A2M CTSZ FGA PLOD2 MATN3 S100A10 LGALS9 SERPING1 COL5A3 COL2A1 KERA PLXNB1 COLEC12 CHADL CNTF SERPINA10 MYOC TGM1 CILP SERPINA1 CTSL VCAN COL18A1

Column: 41467_2023_42339_MOESM12_ESM.xlsx-Suppl_Figure_8_fmod-Unnamed_19
Caption: Source Data
Genes (217): LAMB1 HTRA1 F10 ITIH2 ANXA1 INTS14 LOXL1 LAMB4 S100A1 MYOC EMILIN2 OLFML3 FREM1 CTSH REG1A COL28A1 SERPINH1 F2 ABI3BP PODN SERPINE2 MASP2 AEBP1 COL11A1 COL21A1 EMILIN1 LAMA4 SERPINA10 HCFC1 CHAD MFGE8 ANXA6 ANXA13 COL9A1 LGALS9 LUM SRPX PLG LAMB2 SPON1 ANXA5 COLQ MXRA5 MMRN2 COL2A1 TNN CTSC PLXNC1 KCP GPC1 F9 ANXA11 SERPINF2 KNG1 MATN4 MUC5B COL14A1 PXDN PLXNB2 FRAS1 VCAN MUC5AC DCN COL4A2 LAMA5 FREM2 PLXNA4 ST14 COL9A2 COL16A1 LGALSL PAPLN FMOD CTSD COL11A2 VTN NID1 PLXNA2 NID2 SERPINA1 ADAMTSL4 LTBP1 COL8A1 AGT COL19A1 SERPING1 COL17A1 MEGF8 HSPG2 LGALS1 LAMC1 ITIH3 AGRN SPARC COL6A3 GPC4 MMP9 THBS3 PLXDC2 EMILIN3 ITIH5 SERPINE1 POSTN FBLN2 S100A10 LMAN1 HAPLN1 TNC P4HA1 THBS2 COL6A1 CILP TGFBI BMP1 HMCN2 NTN1 ASPN LAMC2 COL4A6 CILP2 ACAN PRELP FBN2 EFEMP2 OGN MDK FAM20B ANXA3 FREM3 HAPLN3 COL7A1 P4HA2 MATN3 EFEMP1 FGL1 PLXNA1 COL9A3 S100A11 SERPINF1 TNR EMID1 COL6A6 NGLY1 COL5A1 VWA1 TINAGL1 COL5A3 ADAM10 TGM2 S100B AMBP CTSB LAMA2 EGFL6 SCUBE1 COL5A2 A2M CTSA TGFB2 LGALS2 TIMP2 LAMA3 FBLN1 F13A1 LOXL3 IGSF10 COL6A2 SERPINC1 MMP2 COL1A2 COL12A1 ANXA2 FGB FGA PLXNA3 CRTAP CRELD2 CHADL TNFAIP6 LAMA1 KERA SLIT1 LGALS3 INTS6L TGM1 THBS4 HMCN1 ECM2 FCGBP COL1A1 CTSZ OPTC SERPIND1 PLOD2 PLOD1 FBLN5 IL16 FN1 ANGPTL7 CTSF CTSL VWDE BGN CTSK THBS1 FGG PLXNB1 ANXA4 VWA2 TGFB1 COMP EPYC COL18A1 VIT CSPG4 HTRA3 CRLF3

Column: 41467_2023_42339_MOESM12_ESM.xlsx-Suppl_Figure_8_lum-Unnamed_19
Caption: Source Data
Genes (191): SRPX AGRN COL4A2 ANGPTL2 IL16 CHAD F13A1 LAMC2 FN1 EMILIN3 FREM3 FREM1 COL19A1 COL5A1 PLXNB1 LAMA1 ASPN P4HA1 PAPLN F10 COL28A1 ANXA3 A2M LOXL3 SERPINC1 VWA2 CILP2 TGFBI CSPG4 THBS1 S100A11 CTSK KNG1 SERPINF2 P4HA2 LAMC1 LGALS9 HTRA1 ECM2 LAMB4 HAPLN1 EMILIN1 ANXA13 PODN TGM2 FSTL1 LMAN1 LTBP4 COL14A1 COL9A3 FRAS1 CTSH S100A10 HMCN2 MXRA5 COL16A1 MATN3 POSTN MYOC PLXDC2 SPON1 THBS4 PLXNA1 LTBP1 LAMA4 S100B PLOD1 S100A1 MFAP1 LGALS1 KERA COL12A1 NID2 CTSC COL7A1 DCN COL2A1 COL5A3 FREM2 ITIH3 HAPLN3 FBN2 COL4A6 SERPINA10 ACAN COL9A1 CTSZ FMOD HCFC1 IGSF10 SERPINE2 PLXNC1 OGN ADAM10 TGFB2 FGB PLXNB2 TNR COL21A1 F2 ANXA1 COL6A3 KCP CRTAP OLFML3 MUC5AC MMP9 FGA SERPINF1 COL17A1 COL6A2 CTSB ANGPTL4 CTSD VCAN PXDN ANXA6 SERPING1 NID1 PRELP GPC1 PLOD2 TGM1 COL11A2 ITIH2 TNN COMP BGN OPTC LAMA5 COL9A2 ANXA5 SERPINA1 HSPG2 FGG CILP LAMA3 LAMA2 EFEMP1 NGLY1 LGALSL ST14 CRLF3 CHADL ANXA4 CTSA SERPINH1 MMP2 LAMB1 THBS3 FBLN1 FGL1 COL1A1 REG1A LAMB2 ANXA2 EGFL6 MATN4 COL5A2 SLIT3 TNC FAM20B COL18A1 HYAL2 AGT SPARC PLXNA4 COL6A6 COL1A2 COL11A1 FCGBP CTSL COL8A1 EMILIN2 PLG LGALS3 ANXA11 ANGPTL7 MASP2 EFEMP2 ABI3BP COL6A1 HMCN1 EPYC TINAGL1 SERPIND1 MUC5B PLXNA3 VTN SERPINE1 LGALS2

Column: 41467_2023_42339_MOESM12_ESM.xlsx-Suppl_Figure_8_prelp-Unnamed_19
Caption: Source Data
Genes (218): LAMA4 CTSB ANXA4 COL5A1 COL9A3 EMILIN1 SERPINA7 PODN COL1A1 MYOC LGALS1 IGFBP5 LAMC3 ITIH5 FBN2 ANXA13 PLXNA2 S100B CTSH ANGPTL4 COL21A1 CRELD2 P4HA2 OGFOD1 TIMP2 FREM2 MDK PLOD1 FGA EPYC PLXNA4 THBS1 MASP2 COL17A1 ANXA6 CHAD S100A11 COL19A1 LAMC1 PAPLN THBS4 COL4A2 FBLN1 TGFB2 SPARC SERPINF1 ANXA11 BGN SERPINA1 COL6A6 SFRP1 FREM3 COL5A3 COL4A1 VTN PLXNB2 COL6A1 F13A1 LOXL2 KAZALD1 MUC5AC FGB COL11A1 ACAN LOXL1 FN1 FRAS1 TNFAIP6 TGFBI ADAM17 MATN4 FGL1 COL6A2 IGSF10 HMCN2 ANXA1 ECM2 NID1 COL18A1 TGM2 CTSA SRPX BMP1 LTBP4 TNC COL5A2 F10 LTBP3 SLIT1 COMP LAMA3 LGALS3 EMILIN2 OGN MMP13 CTSC CHADL LAMB1 ANXA5 FGG TNN MMP2 HYAL2 KCP SERPINC1 KERA HMCN1 COL2A1 MFGE8 LOXL3 SERPINH1 TGFB3 HAPLN3 A2M COL14A1 SERPINF2 NTN1 MEGF8 TGFB1 LAMA1 CTSS ADAMTSL4 P4HA1 HSPG2 GPC4 THBS3 EFEMP1 PLOD2 FSTL1 LAMB2 ITIH3 COL1A2 OPTC COL9A2 LGALS9 SERPIND1 ABI3BP COL16A1 COL4A6 LTBP1 EFEMP2 BCAN TGM1 INTS14 CRLF3 CILP NID2 HCFC1 MUC5B CTSK VIT IL16 COL6A3 ANXA2 HTRA1 PLXNC1 CTSZ LAMC2 LAMA2 HAPLN1 KNG1 AGT PLG VCAN COL28A1 SLIT3 DCN CTSL SERPINA10 FCGBP CTSD NGLY1 PXDN ASPN EMILIN3 LMAN1 POSTN TINAGL1 PLXNB1 FAM20B S100A10 ST14 FREM1 F2 ANGPTL7 COL8A1 ADAM10 GPC1 VWA2 COL7A1 COL9A1 MXRA5 MMP9 COL11A2 LUM FMOD ANXA3 CSPG4 LGALS2 CRTAP LAMB4 REG1A S100A1 EGFL6 SERPINE2 F9 AGRN COL4A5 COL12A1 ITIH2 PLXNA1 MATN3 PLXNA3 CST3 LAMA5 VWDE PLXDC2 OLFML3
